Paper: PMC8017239
Gene lists read by software from the paper's tables and supplementary files (Rummagene). Names were converted to human gene symbols, whatever the organism studied; row order is not kept.

Column: Table_1.XLSX-RNA_seq_data_Partek-Column_ID; Table_1.XLSX-RNA_seq_data_Partek-Gene_Symbol
Caption: silinNFATC3-2 and universal scrambled control and si-circular junction scrambled controls specific to circular RNA (**Supplementary Table 1**)  Click here for additional data file
Genes (746): GTPBP1 GAPDHS CDH24 PHKG1 CACTIN GPER1 EVI5L HARBI1 MINK1 COMMD4 EIF3G APOBEC3D GAL3ST4 LAMTOR2 ARFRP1 STK40 PCDHB9 CNR1 ZC3H12D SLC25A1 EFCAB14 RAB4B BST2 CARD19 DNAH2 ZNF883 MPP4 PDXP DBP SLC35F1 ZNF362 ACO2 MORN4 ADIPOR2 TNXB NME3 APH1A TSPOAP1 DYNLRB1 CLN6 LCLAT1 DBH KLHDC3 MVD DTNA NBL1 PRR12 NCS1 GET3 GCHFR PTPN14 GPX4 BICC1 KBTBD4 NETO2 ZMAT5 PSAPL1 CARMIL2 CST4 INF2 NOSIP ACOT8 MMAB APBB3 H6PD SARDH AGR2 ATP5F1D BPI AP1S1 VGLL4 S100A4 CARNMT1 HCRTR1 DPM3 STK36 PLEKHG4 SDR16C5 LENG8 NPM3 SLC9A9 MXD3 ACOX3 H4C2 SLC40A1 PHOSPHO2-KLHL23 COL15A1 PAK4 SGMS2 APOBEC3B GXYLT2 NUP210 PROSER2 BAD ZNF703 LOXL4 FAM222B PEDS1 RARRES2 UBXN11 PPP1R12C BCAR1 LIMK1 ZNHIT1 MGAT5B DHPS FRK MAPK10 FBXW9 DHCR7 PTMS POTEM EGLN2 FASTK ATAD3C NLRP3 LMO2 TTYH3 HCAR1 RAB3A S100A3 EMC6 AFAP1L2 PCSK9 PLXND1 ICAM5 CASP9 FNTB CATSPER1 GLMP RAB3D CIB1 EGF OR52I1 SLC37A1 TNFRSF10C ASPHD2 C6orf47 PCED1A TMC3 JAKMIP3 YIPF4 SYK HDGFL2 YBEY NMRAL1 ADAMTS15 LRRC15 SLC9B1 GSG1 CAPN1 LGALS1 GOLGA8J IDH1 DOT1L RCN3 TMEM37 ID3 OLFML2A ZGPAT FGFR3 ERCC2 CUEDC1 PPP4C SCD5 MAZ PTPN6 ACOX2 MINDY1 UCP2 EDF1 SLC16A13 IGSF10 CYRIA SEC23A PKN1 EDARADD TNFSF12 BMPER GTPBP6 COL10A1 GLB1L2 CDK5 PCDHB16 FRRS1 TDRD5 MED28 CALCR ZNF324B MAP3K3 KLHL32 ATP13A1 DPYSL2 NAGK CYB5R3 FFAR4 SCYL1 MCM5 SLC16A3 PHLPP2 ADAMTS1 SMIM10L2B FSIP1 HDAC1 DCTN3 RADIL ABHD8 NDUFAF3 LAMTOR1 AFAP1 SDF2 MXD4 CAPG PCDHB3 HSPA6 SH3GLB2 SHMT2 OGFR ROGDI MRPS18A MAT2B STXBP2 XAB2 NCSTN MIDN IRF2BP1 GPRIN1 NGFR ATOSB FOLR1 ACTG1 TNFRSF12A RHBDD2 CALHM3 MICALL2 CRTC2 FER1L6 CTRL CLCN3 DAB2IP PEX39 SKP2 TMEM94 PDGFRB TAGLN2 TMEM250 RGP1 CFAP157 LDLRAP1 MAST1 NDUFA11 SREBF2 ADAM10 LMTK3 NAPA TAF6 SIPA1 CORO1B SEMA6B PEX10 CEP15 CCDC192 C1QTNF6 MUL1 UNC93B1 PC BORCS6 RHOD OCEL1 NEGR1 SDR39U1 SLC37A2 OR2AE1 CSF1R H1-6 NMB AKT1 TIMM13 FAT4 HTRA3 PABPC4L IFI35 CLIC3 PLXNA1 BNIP1 EBP ISG20 SAA2-SAA4 FSCN1 ATXN1L JUP MAP2K2 H2BC11 PDE7B MAD2L2 NDUFB7 MINDY3 CNDP2 MFAP2 NDUFC2-KCTD14 SUDS3 PKP3 TGFB1I1 BMI1 CSNK1G2 JMJD7-PLA2G4B BRK1 MRPL23 GFUS PTPRG PGAP6 HCAR2 PFKL ATF6B CIMIP2A PGLS TMUB2 IDH2 ZNF513 ETV4 COLQ PLXNB2 PEX16 SPATC1L USP20 TBC1D10A CD33 E2F4 RANGRF ALKBH7 FIS1 DNAJC16 MYL9 PLEC PDXK SHBG CAMK1 FURIN MOB2 PDLIM7 LZTS1 ELMOD3 LMAN2 SPSB1 C18orf32 LY6E BSDC1 ARL10 BCAT2 CASTOR2 C11orf24 ZFYVE27 SMYD5 AIP LSM7 MFGE8 CD151 SLC29A4 TCP11L1 FGFR4 CPNE2 OMD ZDHHC5 SLC15A2 TIMM29 NSDHL CHPF2 CCDC159 PIGQ RTN4R KCTD13 CTSV RGS3 FAM117A FZR1 PMF1-BGLAP NAIF1 MIEN1 APBA1 PI16 CCM2 WDR83OS EDC3 MVK EMP3 TMEM9 SORL1 MOSPD3 SLC7A1 PEG10 TRPC3 EPOP CTSD GALNT4 MLXIPL SERF2 LLGL1 CARD16 SNPH PLSCR4 ADGRL3 GSTP1 EPHX1 BMP4 SIX2 GNB2 NEDD8 TBC1D2B CIC SPNS1 H1-4 SIRT2 PHPT1 ELF4 GNPNAT1 DNAJC30 TAPBP CALHM2 RBP5 ATP6V1F TMEM175 SHARPIN TSPAN15 FKBP8 LMNTD2 BRSK2 ADAM28 A4GALT CHMP1A ERICH3 ATP2B2 NDUFS7 KRTAP2-3 SFT2D2 NAB2 LPCAT3 GUCD1 OBSCN SHKBP1 TGFBR3 BBS1 SRPRA ARFGAP2 APBB1 SALL4 C21orf140 A1BG GRK2 ZDHHC12 MTLN GRIP2 VASN AACS POR MIF ACADS ZNF816-ZNF321P MOGS FASN EPHB3 G6PD SLC29A3 BTBD2 OSGIN1 SZRD1 AP2A2 ASB2 PCDHGA12 COX8A BANF1 DMBT1 HELZ2 SETD1B OTUB1 NDUFC2 SDC2 VSIR CRLF2 PSKH1 XKR8 NOB1 SUGCT SCAMP4 CCDC71 ZBTB7C CYBC1 SDSL FLOT2 LRCH4 MPDU1 H4C12 HSPG2 CLK3 DMTN DGCR2 LMTK2 KCNS2 PARP10 STX10 YIF1B GJA9 EDN1 TOM1L2 APOC1 LRRC8A IL1R1 NDUFA7 BLOC1S1 ERG28 HRNR KCNK7 MEX3B OTUD7A SLC25A42 IQSEC2 RARG SIRPA DHRS4 NCKAP5L H2AC6 STMN3 PCDH18 DBNL DDA1 MLF2 PPIL2 PRRT2 PLEKHJ1 RAB26 UCK1 TKT RHOXF2B MCOLN1 QPCTL JADE2 SEMA4D TSPAN14 PIEZO1 SPECC1 CD164 USP11 KIAA1191 RGS14 TMEM130 H1-10 SLC29A2 ALKBH6 ID1 DNAH17 PLXNB3 CNN2 PLPBP HSD17B7 COX14 PALM MTMR14 CLDN4 EFHD1 CSF1 PRRG2 CLCN7 CYB5B RAB7B SMARCB1 CIAO2B CAPN15 GJD3 RALY MAP2K6 CDKL5 PITX2 H2BC18 BCL2L11 FBXL15 SUFU CCDC85B RNF224 STRC RIBC2 JCAD KIF3B TPRG1 ZNF385D ENGASE ITGB7 VPS72 TIGD3 TINAGL1 KRTAP5-7 AGBL5 SNX17 FBXW5 PTCH1 PSD4 TRAPPC1 TBC1D17 TSC2 DPM2 PLA2G15 TCN2 MT1F LSS SERTAD3 TMEM91 MRPL49 ZNF628 POLR2L SLC44A5 ABHD12 KCTD20 MXRA8 ZNF282 DCLK1 PITPNM1 KLRC4 CCDC102B VPS25 YIPF2 HMG20B INHBB DMWD ATOH8 LARS2 ZNF784 MAPK8IP3 TIMM17B MARCKSL1 SPAG16 SELENOM SCAND1 STRN4 FLG ELFN2 SCML1 CENPB ZNF618 TMEM184B CBX8 ALDH5A1 SUN2 ANKRD18A ADD2 FBXO36 SLC36A1 RRAS LRP5 TMEM184A AP5M1 RNPEPL1 ANAPC11 WBP2 VCAM1 MTFR2 ELOVL7 AMIGO3 ORMDL2 TDP1 RSBN1L RFXANK ZNF517 KRT80 SLC44A2 B3GNT8 FKRP GAS6 COL6A2 SLC38A12 TMEM33 PIP4P1 MAPRE3 RNF212B COPE DUSP18 RPP25L TMSB10 C11orf16 RHOXF2 NDST3 SACK1G CAMKMT BABAM1 PRR7 ST6GALNAC6 OGDH NDUFA13 HSPA2 FPR1 MAP3K11 ELP5 SYPL2 KANK3 PCDHGA11 PPDPF SPAG8 VPS45 TBC1D13 PYCR2 TLE3 SDHAF2 KCTD5 OXLD1 C1orf198 RNF167 AAR2 OSBPL6 R3HDM4 PDE4B CIITA BEGAIN DLG2 PLPP2 AP1M1 MRPL27 GPR156 HCN3 DMAP1 MYL1 TMUB1 LLGL2 PRR3 PEMT BTBD8 KLC2 NDUFS4 UBL5 TICAM2 MUC5B STRADB LYPD1 DAPP1 SIDT2 GRHL1 YIF1A CCDC3 DHCR24 JPH2 RABAC1 G6PC3 PAFAH1B3 RPL29 GDPGP1 SPATA2L ELL PPP6R1 MILR1 SWSAP1

Column: Table_1.XLSX-IPA_-canonical_pathway_gene_lit-Gene_Involved_in_mytochondrila_dysfunction; Table_1.XLSX-IPA_-canonical_pathway_gene_lit-Unnamed_2
Caption: silinNFATC3-2 and universal scrambled control and si-circular junction scrambled controls specific to circular RNA (**Supplementary Table 1**)  Click here for additional data file
Genes (82): NDUFA7 H1-10 DPYSL2 RGS3 PAK4 BMP4 COX8A EGF CYB5R3 SHARPIN H1-6 PLXNB2 MYL1 LIMK1 NDUFS7 FGFR3 ATP5F1D PLXNB3 SYK PLXND1 FRK CSF1R TGFBR3 AKT1 BAD MAP3K3 EPHB3 GPX4 RRAS IDH2 NGFR MAP2K6 RTN4R ADAM10 CDK5 APH1A ADAMTS15 G6PD TIMM13 NDUFA13 NDUFB7 FURIN ACO2 TIMM17B GNB2 FIS1 H1-4 FGFR4 BCL2L11 CASP9 PTPN6 SEMA6B HDAC1 CRTC2 SUFU CLK3 BCAR1 ADAM28 NCSTN MAP2K2 PDGFRB MYL9 NDUFA11 MAPK10 STK36 MAP3K11 PTCH1 NDUFS4 NFATC3 IL1R1 SDC2 ADAMTS1 CHMP1A OGDH LMTK2 RHOD LMTK3 UCP2 SEMA4D DOT1L PLXNA1 SIRT2
